Source: Rummagene, which extracts columns of genes from supplementary tables. Genes are given as human symbols even where the study used another organism, and not in the table's order.

Genes (11): KCNK2, PKD2, TRPA1, TRPV4, ASIC3, KCNK10, TRPC6, ASIC2, PKD1, ASIC1, KNG1
Column: ijms-22-11566.nxml--Mechanosensitive_Forms
Caption: and big potassium (BK) channel families; however, other ion channels also contribute to mechanotransduction. **Table 1**  The diverse roles of mechanosensitive mammalian ion channelsASIC1ASIC2ASIC3βENaCγENaCPiezo 1Piezo 2TREK1TREK2TRPA1TRPP1TRPC6TRPP2TRPV4BKCa

Paper: PMC8584042
